Paper: PMC6780543
Source: Rummagene, which extracts columns of genes from supplementary tables. Genes are given as human symbols even where the study used another organism, and not in the table's order.

Column: jcm-08-01343.nxml--Mediator
Caption: were seen for the following mediators: IL-7, IL-8, IL-10, IL-12, IL-13, IFN-γ, VEGF, CXCL1 (**Table 3**)  Different cytokine patterns in UC and BC OAIL-7IL-8IL-10IL-12IL-13IFN-γVEGFCXCL1
Genes (5): CXCL1 IL10 IL13 IL7 VEGFA
